Paper: PMC13744170
Source: Rummagene, which extracts columns of genes from supplementary tables. Genes are given as human symbols even where the study used another organism, and not in the table's order.

Column: ACEL-25-e70792-s004.xlsx-DEGs_OE-STAT1_vs_NC-Differentially_expressed_genes_identified_from_STAT1-overexpressing_and_NC_cells_Figure_5A
Genes (1622): ABAT ABCA12 ABCA5 ABCB5 ABCC9 ABLIM1 ACACB ACCS ACKR3 ACO1 ACSBG1 ACTN2 ACVR1C ADAMTS1 ADAMTS13 ADAMTS14 ADAMTS15 ADAMTS2 ADAMTS20 ADAMTS3 ADAMTS5 ADAMTS6 ADAMTS7 ADAMTS9 ADAR ADGRE5 ADGRG1 ADGRG4 ADGRL3 ADHFE1 ADM ADM2 ADORA1 ADORA2B ADPRS ADRA1B ADRB2 AFAP1L1 AFAP1L2 AFG2A AGMAT AHI1 AHRR AJAP1 AK2 AKAP11 AKAP5 AKAP6 AKAP9 AKR1C3 ALDH1A3 ALDH3B1 ALDH4A1 ALMS1 ALOX5AP ALOXE3 ALPK2 AMH AMPH AMT AMTN AMY2B ANGPTL4 ANGPTL6 ANGPTL7 ANK3 ANKRD1 ANKRD12 ANKRD2 ANKRD26 ANKRD36 ANKRD36B ANKRD9 ANOS1 ANTXR2 ANXA8 ANXA8L1 APBB2 APC APLF APLN APOBEC3B APOC1 APOL1 APOL2 APOL6 AQP1 ARB2A AREG ARHGAP1 ARHGAP22 ARHGAP28 ARHGAP5 ARHGEF4 ARID3A ARID4A ARID5A ARID5B ARK2C ARMH1 ARNT2 ARPC5L ASAP3 ASH1L ASIC2 ASNS ASTN1 ATF3 ATG101 ATG2B ATM ATOH8 ATOSA ATP10A ATP1B3 ATP6V0B ATP8B4 ATRX AURKA AURKB B2M B3GALT5 B3GNT3 B3GNT5 BACH2 BATF2 BATF3 BAZ2B BBOF1 BCAM BCAP31 BCCIP BCLAF1 BCLAF3 BDP1 BEND5 BEND6 BEX1 BFSP1 BICC1 BIRC3 BIRC6 BIRC7 BLTP1 BMERB1 BMF BMP1 BMP2 BNIP3 BOD1L1 BOLA2 BOLA3 BPTF BRD10 BRINP1 BST2 BTBD19 BTBD8 BTC BTG1 BTN3A2 BUB1 BUB1B C11orf65 C11orf96 C12orf75 C14orf132 C17orf58 C1QTNF3 C1QTNF6 C1R C1S C2orf72 C3AR1 C4BPB C5orf46 C9orf40 CA12 CA2 CA9 CACFD1 CADM1 CALB2 CALCOCO1 CAMK2A CAPS CARF CASP3 CASP8AP2 CASTOR1 CATSPERE CBLB CCAR1 CCDC110 CCDC14 CCDC141 CCDC144A CCDC146 CCDC171 CCDC180 CCDC186 CCDC191 CCDC194 CCDC34 CCDC40 CCDC80 CCDC85A CCDC86 CCDC88B CCL2 CCL20 CCL26 CCL5 CCN5 CCNB1 CCND1 CCND3 CCRL2 CD180 CD24 CD274 CD37 CD47 CD68 CD72 CD82 CD83 CD9 CDA CDC25A CDC45 CDC6 CDCA2 CDCA5 CDCA8 CDCP1 CDH10 CDH17 CDH3 CDK1 CDK6 CDKN2B CDKN2D CDKN3 CEBPG CEMIP CEND1 CENPA CENPF CENPN CENPW CEP112 CEP126 CEP162 CEP290 CEP295 CEP350 CEP70 CFAP44 CFAP58 CFAP69 CFAP70 CFAP91 CGNL1 CHAC1 CHAC2 CHAF1A CHCHD10 CHD1L CHD9 CHI3L1 CHMP5 CIMIP2A CKLF CKLF-CMTM1 CKS1B CKS2 CLDN22 CLDN9 CLHC1 CLIC1 CLIC6 CLK1 CLK4 CLSTN2 CLU CMPK2 CNR1 CNTN4 CNTNAP3 COBLL1 COL12A1 COL13A1 COL17A1 COL1A1 COL4A1 COL4A3 COL4A4 COL6A1 COL9A2 COLEC12 COLGALT2 COLQ COQ3 CORO2B COXFA4L3 CPLANE1 CPNE5 CPXM2 CRACD CRB2 CREG2 CRISPLD2 CRMP1 CRTC1 CRYBG1 CRYBG2 CSF2 CSMD3 CSRNP1 CTHRC1 CTIF CTNND2 CTPS1 CTSC CTSF CTSH CTSL CTSS CXCL2 CXCL3 CXCL8 CYP11A1 CYP1A1 CYP1B1 CYP24A1 CYP2D6 CYP2J2 CYP46A1 CYSTM1 DAB1 DACT1 DAPK1 DAPK2 DBP DCDC2 DCDC2B DCLK1 DDIT3 DDIT4L DDR1 DDR2 DDX39A DDX3Y DDX41 DDX60 DEGS2 DENND6B DEPDC1B DGKG DGKH DHRS12 DHRS13 DHRS7B DHX58 DICER1 DIO2 DMBT1 DMXL1 DMXL2 DNAH1 DNAH5 DNAI3 DNAJB4 DNAJC13 DOCK10 DOCK11 DOCK2 DOK3 DPP9 DRC11 DSCC1 DST DTL DTX3L DTX4 DUOX1 DUSP5 DUSP6 DVL3 DYNC2H1 DYRK1B DZIP3 E2F1 E2F7 EBF4 EBLN2 EDN2 EEA1 EFEMP1 EFHD2 EFNA1 EFNB3 EFR3B EGR1 EHBP1 EHD4 EHF EID3 EIF2AK2 EIF4B EIF4EBP1 ELAPOR1 ELF3 ELFN2 ELOVL2 EMC7 EME1 ENDOD1 ENPP2 ENPP5 ENTREP2 EPB41L4A EPHA6 EPHB1 EPHX2 EPPK1 EPSTI1 ERBB4 ERCC6 ERCC6L2 ERICH5 ERMAP ERO1A ERRFI1 ERV3-1 ERVMER34-1 ESCO1 ESM1 ESPL1 ESPNL ETAA1 ETV1 ETV4 ETV5 ETV7 EVI2B F12 FABP5 FAM110C FAM227A FAM228B FAM229A FAM241A FAM47E FAM47E-STBD1 FAP FAT3 FAT4 FAXDC2 FBLN2 FBN1 FBXL13 FBXO32 FBXO6 FCHO1 FCRLA FCRLB FEN1 FER FERMT3 FGD4 FGF18 FGF5 FICD FILIP1L FKTN FLG2 FLRT3 FMO4 FNBP1L FNDC1 FOS FOSB FOSL1 FOXD1 FOXL1 FOXP2 FOXQ1 FOXS1 FREM2 FRY FRYL FSCN2 FSHR FSIP1 FSIP2 FST FXYD5 FZD2 FZD8 GABBR2 GABRB3 GABRE GABRR2 GAL GALNT18 GALNT5 GALNT6 GAS1 GASK1B GBGT1 GBP2 GBP4 GBP5 GCC2 GCH1 GCHFR GEMIN7 GEMIN8 GFRA1 GGH GGT1 GIMAP2 GINS1 GINS3 GJA1 GK GLA GLDC GLIPR2 GLIS2 GLP2R GLS GMNN GMPR GNAO1 GNPTAB GOLGA4 GOLGA6L4 GOLGB1 GOLT1A GP1BB GPAM GPAT3 GPC2 GPC4 GPM6B GPR135 GPR146 GPR160 GPR19 GPR3 GPRC5A GPRC5B GPRC5D GPRIN2 GPSM3 GPT GPT2 GRB7 GRM1 GRPEL1 GSTO1 GUCY1A2 GVQW3 H1-0 H1-2 H2AC18 H2AC19 H2AC6 H2AZ1 H2BC11 H2BC12 H2BC15 H2BC21 H2BC4 H2BC5 H2BC6 H2BC8 H3C4 H4C14 H4C8 HAGH HAPLN3 HASPIN HAUS8 HBEGF HEATR5A HECTD1 HECTD2 HEG1 HELZ2 HERC3 HERC5 HERC6 HES1 HES4 HFE HIF1A HILPDA HIVEP1 HJURP HK1 HK2 HLA-A HLA-B HLA-C HLA-F HLA-G HLF HMCN1 HMGA1 HMGA2 HOGA1 HOMER1 HR HRH1 HRK HRNR HROB HS6ST2 HSD17B2 HSD17B8 HSF4 HSH2D HSPG2 ICA1 ICAM1 ID2 ID3 ID4 IDH3A IDI2 IER2 IFI27 IFI30 IFI35 IFI44 IFI44L IFI6 IFIH1 IFIT1 IFIT2 IFIT3 IFIT5 IFITM1 IFITM2 IFITM3 IFT74 IFT80 IGFBP5 IGFL4 IGFN1 IGIP IL11 IL13RA2 IL15RA IL1A IL1B IL1RAPL1 IL24 IL3RA IL6 IL6R ING2 INPP5D INPPL1 INSIG2 IPMK IQCN IRAK2 IRF6 IRF7 ISG15 ISG20 ISM2 ITGA1 ITGA11 ITGA2 ITGA2B ITGAV ITPKA ITPR2 ITPRIP ITPRIPL1 IZUMO4 JMJD1C JMJD6 KANK2 KATNAL2 KBTBD8 KCNA7 KCNB1 KCNH3 KCNJ2 KCNJ8 KCNMB4 KCNQ3 KCNRG KCNT2 KCTD12 KCTD19 KDM5D KIAA0825 KIF1A KIF21B KIF27 KIF2C KIFC1 KIZ KLF2 KLF4 KLF6 KLHL24 KLHL31 KLHL4 KNSTRN KRABD2 KRT13 KRT16 KRT31 KRT32 KRT34 KRT36 KRT37 KRT7 KRTAP2-2 KRTAP2-3 KRTAP2-4 KTN1 L1CAM L3MBTL1 LAMA3 LAMA4 LANCL3 LAP3 LARGE1 LARP7 LBH LBR LCA5 LCN12 LCP1 LDB1 LDLR LDLRAD4 LGALS9 LHX2 LIAT1 LIFR LIMS2 LIN52 LIN7A LIPG LMCD1 LMNTD2 LMO1 LMOD1 LMTK3 LONP1 LPP LRATD2 LRBA LRIG1 LRP1B LRP8 LRR1 LRRC17 LRRC51 LRRC7 LRRC75B LRRC8C LRRIQ1 LRRK2 LRRN1 LRRN4 LRRN4CL LSAMP LTBP2 LTBP3 LTO1 LYAR LYNX1 LYNX1-SLURP2 LYPD6B LYST MAB21L2 MACF1 MACIR MAD2L1 MAFF MAGOHB MAOB MAP2K1 MAP2K6 MAP7D3 MAP9 MAPK11 MAPK13 MARCKSL1 MARF1 MASP1 MASTL MBNL2 MBNL3 MCF2L2 MCFD2 MCM4 MDGA1 MDGA2 MDH1B MDK MED13 MEF2C MEGF6 MELK MEX3B MFAP3L MFF MFSD2A MGLL MICALL2 MICB MID1 MILR1 MINAR1 MLKL MMD MMP11 MMP16 MMP19 MMP2 MMP24 MMP25 MMP28 MMP3 MN1 MNS1 MOCOS MOK MOSPD2 MPDZ MPP4 MREG MRPL17 MRPL39 MSLN MST1 MUC19 MUC20 MX1 MX2 MXD4 MYCBP2 MYD88 MYDGF MYEOV MYH16 MYH3 MYL9 MYLK MYLK2 MYO15B MYO5A MYO7A MYO9A MYOCD MZT1 N4BP2 N4BP3 NACAD NAMPT NATD1 NAV3 NBEA NBEAL1 NCAPH NCF2 NCOA2 NDNF NDRG1 NDRG2 NDRG4 NDST1 NDUFAF4 NEDD4L NEFH NEIL3 NEK1 NEMF NEXN NFE2 NFIL3 NIBAN2 NID2 NIM1K NIN NIPA2 NIPBL NIPSNAP3B NKTR NLGN4Y NLRC5 NLRP1 NME5 NMI NMNAT3 NMU NOCT NOG NOL8 NOX4 NOX5 NPAS2 NPAT NPIPB7 NPTXR NPW NPY1R NR1D1 NR4A1 NR4A3 NREP NRG2 NRG4 NRXN3 NT5E NTF4 NTM NTN4 NUDCD1 NUF2 NUP37 NUP58 NUSAP1 NUTM2A NXN NXT1 NYAP1 NYNRIN OAF OAS1 OAS2 OAS3 OASL ODC1 ODF2L OGDHL OGFR OIP5 OLFM1 OPA1 ORC1 ORC6 OSBPL6 OSCAR P2RX5 P2RX6 P4HA2 PACRG PADI2 PALMD PAMR1 PAN2 PAPLN PAPPA2 PAQR9 PARD3B PARP10 PARP12 PARP14 PARP9 PATL2 PBK PBRM1 PCDH1 PCDH18 PCDH7 PCDHB10 PCDHB14 PCDHB2 PCLO PCM1 PCOLCE2 PCSK1N PCSK4 PDCD4 PDE12 PDE1A PDE2A PDE4B PDE4D PDE5A PDE6G PDE7B PDGFD PDGFRB PDK2 PDK4 PDSS2 PDXP PDZK1IP1 PELI2 PER3 PFDN2 PFKFB4 PGF PGGHG PGK1 PGM2 PGP PHETA2 PHF11 PHF14 PHF3 PHGDH PHIP PHLDA1 PHLDA2 PHLDB1 PHLDB2 PI4K2B PIBF1 PIGA PIGZ PIK3C2A PIK3IP1 PIK3R1 PINLYP PITPNM3 PJVK PKD1L1 PKD1L2 PKIB PLAAT4 PLAT PLAU PLAUR PLBD1 PLCB4 PLCD3 PLCE1 PLCXD1 PLD1 PLEKHA4 PLEKHA7 PLEKHH2 PLGRKT PLSCR1 PLXDC2 PMAIP1 PMEPA1 PNISR PNMA6A PNO1 PNP PNPLA7 PNPT1 PODXL POLA2 POLR3G POPDC2 POU2F2 PPARG PPARGC1B PPFIBP2 PPIF PPIP5K2 PPL PPM1J PPM1K PPP1R12B PPP1R15A PPP1R9A PPP2R2C PRAG1 PRG4 PRKG1 PRKN PROSER2 PRR14L PRRT2 PRSS12 PRUNE2 PSAT1 PSD3 PSG1 PSG3 PSG4 PSG5 PSG9 PSMB8 PSMB9 PSMC3IP PSMD2 PSME2 PTCH2 PTCHD4 PTGDR2 PTGER2 PTGIS PTHLH PTN PTPN13 PTPRN PTPRQ PTPRR PTTG1 PTTG1IP PVRIG PYROXD2 QPCT RAB11FIP4 RAB17 RAB20 RAB40B RAB6B RAB7B RABL2A RAC2 RAD50 RAD51 RAD51AP1 RAD54L RAET1E RALGAPA1 RAMACL RANBP2 RASGRF1 RASGRF2 RASGRP1 RASSF1 RASSF2 RB1CC1 RBM15 RBP1 RBP7 RBPMS2 RCBTB2 RDH10 RDH11 RDH5 REL RELN RELT REPS2 RESF1 REV3L RFC2 RFC3 RFPL1 RGL3 RGPD2 RGPD4 RGS11 RGS2 RGS20 RGS4 RGS7BP RHEBL1 RHOBTB1 RHOJ RHOU RIBC1 RIGI RIMKLA RMDN2 RMI2 RNASEH2A RNF125 RNF13 RNF141 RNF207 RNF228 RNF24 RNPC3 ROBO3 ROGDI ROR1 RPP25 RPRM RPS6KA5 RRAD RRAGD RRBP1 RRM2 RRS1 RSAD2 RTL3 RTP4 RUFY3 RUMY4 RUNDC1 S1PR3 SAA1 SACK1A SACK1D SACS SAMD9 SAMD9L SAMHD1 SAPCD2 SBK1 SCAF11 SCART1 SCN2A SCN5A SCN9A SCNN1A SCNN1D SCO2 SCTR SCX SDF2L1 SEC11C SEC31B SEC61G SECTM1 SELENOK SEMA3E SEMA3F SEMA4A SEMA5A SEMA5B SEMA6C SEMA7A SENP7 SEPTIN4 SERPINA5 SERPINB2 SERPINB7 SERPINB9 SERTAD1 SESN3 SETX SFN SFRP4 SGK2 SH2D5 SHC4 SHCBP1 SHFL SHPRH SIGLEC15 SIPA1L2 SIX1 SKA1 SKIC3 SLAMF7 SLC15A3 SLC16A12 SLC16A6 SLC1A4 SLC1A5 SLC22A15 SLC22A17 SLC25A25 SLC25A26 SLC25A27 SLC25A28 SLC25A33 SLC25A34 SLC29A3 SLC2A12 SLC35F3 SLC35G2 SLC38A5 SLC43A2 SLC43A3 SLC44A5 SLC45A2 SLC4A4 SLC4A5 SLC4A8 SLC6A16 SLC6A7 SLC6A9 SLC7A11 SLC8A1 SLC9A3 SLCO1A2 SLCO4A1 SLIT3 SLITRK4 SLX9 SMARCAD1 SMC3 SMC6 SMIM39 SNAP91 SNCA SNRPG SNTB1 SOAT1 SOCS2 SORCS2 SORD SOS2 SOWAHC SOX4 SP100 SP110 SP140 SPC25 SPECC1 SPMIP1 SPNS3 SPON1 SPRED3 SPRY1 SPRY4 SPTBN5 SRD5A3 SREK1 SRGAP3 SRGN SSC5D SSPN SSR3 SSTR1 ST3GAL1 ST6GAL1 ST6GAL2 ST6GALNAC2 ST8SIA1 ST8SIA4 STAG2 STAG3 STAMBPL1 STARD8 STAT1 STBD1 STEAP1 STEAP1B STING1 STK39 STON1 STON1-GTF2A1L STON2 STRA6 STX1A STXBP5 SULF1 SULF2 SULT1B1 SULT1C2 SUMF1 SUSD4 SUV39H1 SVIL SVIP SYCP2 SYNE2 SYNE3 SYNPO SYT14 SYT15 SYT15B SYT16 SYT2 SYT7 SYTL5 TAB3 TACR2 TAP1 TAP2 TAS2R20 TAS2R4 TBC1D3 TBC1D32 TBC1D3B TBC1D3C TBC1D3E TBC1D3G TBC1D3I TBC1D8 TBX3 TCAF2 TCF19 TCF7L1 TDRD7 TET1 TET2 TEX30 TEX52 TFR2 TGFA TGFB1I1 TGFB2 TGFB3 TGM2 THBS1 THBS2 THBS3 THBS4 THEMIS2 THOC2 THSD7A THSD8 THY1 TIA1 TIMP3 TIMP4 TINAGL1 TIPARP TKT TLDC2 TLE6 TLL1 TLR3 TMEM106A TMEM11 TMEM130 TMEM131L TMEM150A TMEM158 TMEM163 TMEM164 TMEM171 TMEM178A TMEM200A TMEM252 TMEM255B TMEM37 TMEM38B TMEM45A TMEM62 TMEM71 TMEM74B TMEM91 TMOD2 TMOD4 TMPO TMX1 TNFAIP2 TNFAIP6 TNFRSF11A TNFRSF19 TNFSF10 TNFSF12-TNFSF13 TNFSF13 TNFSF15 TNFSF8 TNNI3K TOX TP53I3 TP53INP1 TP53INP2 TP63 TPCN1 TPD52 TPM1 TPR TRAF1 TRAK2 TRAPPC6A TREH TREX2 TRIB3 TRIM14 TRIM21 TRIM24 TRIM25 TRIM29 TRIM55 TRIM69 TRIM73 TRIM74 TRIP11 TRIP13 TRPA1 TRPM8 TSGA10 TSPAN10 TSPAN18 TSSK3 TTC21A TTC3 TTLL1 TTLL3 TUBA8 TUBB4B TULP4 TXN TXNDC16 TXNDC17 TYRP1 UACA UBA7 UBE2C UBE2L6 UBE2S UBE2T UBN2 UCP2 UCP3 UHRF1 ULBP2 UNC13D UNC5B UPK3B UPP1 USF3 USP18 USP34 USP53 USP9Y UTP20 UTRN UTS2 UTY VAMP1 VASH1 VASN VEGFC VGLL3 VMAC VPS13A VPS13B VPS13C VSIR VSTM2L VSTM4 VTN VWCE WARS1 WASHC5 WBP1 WDR19 WDR4 WDR62 WDR76 WNK2 WNK4 WNT2B WWC2 XAF1 XDH XIRP1 XRCC2 XYLT1 YARS1 YPEL3 YRDC ZBTB20 ZBTB41 ZC3H13 ZC3H6 ZC3HAV1 ZCCHC2 ZDBF2 ZFAND2A ZFC3H1 ZFHX4 ZFP14 ZFP37 ZMAT1 ZMAT3 ZMIZ1 ZMYND10 ZNF10 ZNF106 ZNF112 ZNF117 ZNF181 ZNF215 ZNF233 ZNF235 ZNF260 ZNF268 ZNF285 ZNF292 ZNF296 ZNF334 ZNF33A ZNF33B ZNF367 ZNF420 ZNF429 ZNF439 ZNF441 ZNF471 ZNF480 ZNF488 ZNF491 ZNF493 ZNF518A ZNF521 ZNF528 ZNF577 ZNF596 ZNF605 ZNF608 ZNF610 ZNF624 ZNF638 ZNF644 ZNF658 ZNF69 ZNF708 ZNF713 ZNF737 ZNF763 ZNF765 ZNF780B ZNF827 ZNF84 ZNF843 ZNF845 ZNF846 ZNF862 ZNF879 ZNF880 ZNF883 ZNF91 ZNF92 ZNFX1 ZPLD1 ZSCAN23 ZSCAN31 ZWINT

Column: ACEL-25-e70792-s004.xlsx-DEGs__Senescent_vs_NC-Differentially_expressed_genes_identified_between_senescent_and_NC_ARPE-19_cells_Figure_5A
Genes (594): ABCA1 ABCA7 ABCC9 ABLIM1 ABTB1 ACSBG1 ADAM32 ADAMTS15 ADAMTS2 ADAMTS9 ADGRG1 ADGRL4 ADM AFAP1L2 AGMAT AHRR AKR1C3 ALDH1A3 ALDH3B1 ALDOC ALOX5AP AMD1 AMH ANG ANGPT1 ANGPTL2 ANGPTL7 ANKRD1 ANO9 ANXA8 ANXA8L1 APOC1 AQP1 ARHGEF39 ARL14EPL ARNT2 ARRDC3 ARRDC4 ASAP3 ASIC1 ASIC2 ASTN1 ATOH8 ATP5MC1 AVIL B3GALT4 BCAM BCL2L11 BCL3 BEND5 BIRC7 BMF BOLA3 BRINP1 BTBD19 C14orf132 C19orf33 C1QL1 C1QTNF1 C1QTNF3 C1QTNF6 C1R C1orf116 C4A C4B C4BPB C5orf46 CA9 CACFD1 CAMK1G CAPS CAV1 CAVIN1 CAVIN2 CBLB CCDC148 CCDC80 CCDC88B CCN5 CCNG2 CCRL2 CD180 CD24 CD72 CD74 CDA CDH17 CDHR1 CDKN2B CDON CEMIP CEND1 CFAP91 CGNL1 CHAC1 CHAC2 CHCHD10 CHRFAM7A CIART CLDN9 CLIC6 CLSTN2 CLU CNR1 CNTN4 CNTNAP3 COL11A1 COL11A2 COL1A1 COL4A1 COL4A3 COL4A4 COL5A1 COL9A2 COLEC12 COLQ CORO6 CP CPT1B CPXM2 CRABP2 CRIP2 CRISPLD2 CTNND2 CTPS1 CTSF CTSH CYCS CYP1A1 CYP1B1 CYP24A1 DAPK1 DBP DCDC2 DCLK1 DDIT4 DDR1 DENND3 DENND6B DEPP1 DIO2 DNAI3 DNASE1L2 DTX4 DUSP14 DUSP5 EBF4 ECM1 EEF1E1 EFEMP1 EFNA1 EFNB3 EIF5A2 ELF3 ELFN2 EMC7 ENG ENPP2 EPHA3 ERBB4 ERCC6 ETV4 ETV5 F2RL1 FAAH FAM169A FAM229A FARSB FAT3 FAXDC2 FBLN2 FBLN7 FBN1 FBXL13 FBXO2 FCRLA FCRLB FERMT1 FGF14 FGF2 FGFBP1 FIBIN FLG FNDC1 FOXQ1 FOXS1 FREM2 FSCN2 FSHR FSIP1 FSIP2 FZD1 GABBR2 GABRE GAL GALNT5 GAS1 GBP2 GCH1 GJA1 GLDC GLIS2 GLP2R GNAO1 GNG4 GOLGA8G GOLGA8N GOLGA8O GOLGA8R GPC2 GPR146 GPRC5A GPRC5D GPRIN2 GPT GRB7 GREB1 GRM1 GSN GSTO1 HAPLN3 HCFC1R1 HEG1 HIGD1A HLF HMCN1 HMGA2 HMOX1 HR HSD17B2 ICAM5 ID2 ID3 IDH3A IDI1 IGDCC4 IGF2BP3 IGFBP5 IGFBP6 IGFL4 IL11 IL11RA IL13RA2 IL18BP IL33 ILDR2 INHA IQCN ISG20 ITGA2B ITGB2 ITGB4 ITGBL1 IVL IZUMO4 JAM2 KANK2 KBTBD8 KCNH3 KCNJ2 KCNJ8 KCTD19 KDM5D KIF1A KITLG KLHL31 KLHL4 KRT13 KRT16 KRT32 KRT34 KRT36 KRT37 KRT38 KRT7 KRTAP2-3 KRTAP2-4 KRTCAP3 LAMA5 LAMB2 LAMC2 LCN12 LCN2 LCP1 LGALS9 LHX2 LIMS2 LIPG LIPH LMCD1 LMNTD2 LMO1 LMTK3 LOXL2 LRAT LRP8 LRRC17 LRRC7 LRRC75B LRRN1 LSAMP LTBP3 LTBP4 LURAP1L MAOB MAP2K6 MAP3K14 MARS2 MASP1 MCAM MDGA1 MEGF6 MFSD2A MGAM MGAT5B MICOS10 MICOS10-NBL1 MMP11 MMP19 MMP2 MMP28 MMP3 MMRN2 MOCOS MSLN MSMO1 MST1 MUC1 MUC20 MX1 MYH16 MYLK2 MYO15B MYO7A MYOZ2 N4BP2L1 NCF2 NDNF NDRG1 NDRG4 NDUFAF4 NEFH NFE2 NIBAN1 NID2 NIPSNAP3B NLGN4Y NLRP1 NME1 NMNAT3 NOX4 NPBWR1 NPY1R NR1D1 NREP NRG2 NTM NUDT6 NUMA1 NUTM2A NYAP1 NYNRIN ODAD1 ODC1 OGFOD1 OLFM1 OLFML2A OSTM1 P2RX5 PACRG PADI1 PADI2 PADI3 PAIP2B PAMR1 PAPPA2 PAQR6 PAQR9 PCDH18 PCDH7 PCDHB10 PCDHB2 PCOLCE PCSK1N PCSK4 PCYT1B PDE1A PDE7B PDGFRB PDGFRL PDK4 PDZK1IP1 PELI2 PER1 PER2 PER3 PGAM2 PHETA2 PHLDA2 PIANP PIK3IP1 PIM1 PKD1L1 PKD1L2 PKIB PLA2G6 PLGRKT PLPP3 PNP PNPLA7 POLR3G POLR3K POSTN PPARGC1B PPFIA4 PPL PRDM1 PRICKLE4 PRR29 PRR36 PRRT2 PRSS16 PRSS53 PSAT1 PSG1 PSG3 PSG5 PSORS1C1 PTCH2 PTGIS PTPN22 PTPRN PTPRQ PTPRR RAB17 RAB27B RAB37 RAPGEF4 RASGRF1 RASGRF2 RASSF4 RAX RBP1 RCN3 RFPL1 RGS7BP RIMKLA RLBP1 RNASE4 RNF122 RNF144A RNF39 ROGDI RORC RPL22L1 RPP40 RPS6KL1 RRS1 RUNDC3B S100A10 SAA1 SAA2 SCART1 SCN5A SCN9A SCNN1A SCNN1D SCTR SEC31B SEMA3B SEMA4A SEMA5A SEMA5B SEMA6C SERPINA1 SERPINA5 SERPING1 SESN3 SFRP4 SGK2 SHOX2 SLC16A6 SLC22A17 SLC25A27 SLC25A33 SLC2A1 SLC2A12 SLC38A2 SLC38A3 SLC43A2 SLC6A16 SLC7A8 SLIT3 SNAI1 SNAP91 SORBS2 SORCS2 SOX15 SPAG4 SPHK1 SPMIP1 SPP1 SPRY3 SPRY4 SSBP3 SSC5D ST6GALNAC2 ST8SIA1 STEAP1 STON1-GTF2A1L STRA6 SVIL SYNE2 SYNGR3 SYNPO SYPL2 SYT15 SYT15B SYT2 TAF13 TBC1D3 TBC1D3B TBC1D3C TBC1D3D TBC1D3E TBC1D3F TBC1D3G TBC1D3H TBC1D3I TBC1D3K TBC1D3L TCEA2 TCF7L1 TEF TENM2 TET1 TGFB3 THBS1 THBS3 THOC6 THSD7A TIGAR TIMM8A TIMP3 TIPE3 TKT TMEFF2 TMEM130 TMEM139 TMEM164 TMEM178A TMEM38B TNC TNFAIP2 TNS2 TNXB TOX TP63 TRAPPC6A TRIM29 TRPM2 TSPAN18 TSSK3 TTLL3 TTLL6 TXNIP TYRO3 UCHL3 UPK3B UPP2 UTS2 UTY VASN VEGFA VSIG10L2 VSIR VTN VWA7 WFDC3 WNT2B XIRP1 YPEL1 YPEL3 YPEL4 ZFP36L2 ZMAT1 ZMYND10 ZNF439 ZNF467 ZNF488 ZNF608 ZNF610 ZNF763 ZNF843
